Paper: PMC4450324
Source: Rummagene, which extracts columns of genes from supplementary tables. Genes are given as human symbols even where the study used another organism, and not in the table's order.

Column: bcj201517x5.xlsx-Sheet1-Up-regulated_Molecules
Caption: Click here for additional data file
Genes (10): MYB, NFE2, TESC, SLC22A16, NHERF1, GAPT, FUT4, FOS, ATP8B4, CFD

Column: bcj201517x5.xlsx-Sheet1-Down-regulated_Molecules
Caption: Click here for additional data file
Genes (10): CD52, FBP1, CYP27A1, CCL3L3, MMP9, CKAP4, HBD, GREM1, LGMN, IL1RN

Column: bcj201517x6.xlsx-Sheet1-Gene_Symbols
Caption: Click here for additional data file
Genes (172): IFI30, KYNU, SPP1, MATK, CTSS, PAPSS2, SPOCD1, CAVIN3, ARHGEF6, HK3, ITGAX, LRRC25, IMPA2, ADAP2, UCHL1, IRF2BP2, TCEAL9, FGD2, HBD, IFI35, CD68, CPVL, ZFP36, ITM2A, HLA-DMB, SLC26A11, TM4SF19, SEMA6B, PLIN2, SIGLEC14, SLC11A1, TGM2, HCK, PLA2G7, FGR, CPA4, P2RY8, TGFBI, MMP9, TMEM71, NCF4, PARP12, NPL, COX7A1, APP, TESC, ZFP36L2, CLDN23, C1QC, CYTL1, BASP1, COL11A1, MYOF, SLC15A3, FABP4, CCL3L3, CD36, CD84, NFKBIA, CYBB, CKAP4, CD14, IL18BP, ST14, TM4SF1, KRT19, CXCR4, PHACTR1, TUBB6, MYB, GCHFR, LMO2, ADAMDEC1, SORL1, CCR1, COMP, HAVCR2, CXCL16, CEBPA, CXCL12, OAS2, AQP9, ID3, ADAM19, CD96, TMEM38B, CSF3R, HLA-DQA1, FBP1, FCER1G, NFE2, KDELR2, ACP5, HBG2, HSPB1, IFNGR1, EPB41L3, LGMN, ITGAM, RAB37, RNASE1, SLC40A1, PLAT, SCRG1, LILRB4, SLC7A7, FES, SLC22A16, SIPA1L2, CXCL8, TYMP, CD52, RBM47, CYP27A1, CD48, PPBP, P4HA2, IL1RN, MAPK13, CFD, HLA-DPA1, RTL8C, MYLIP, FPR3, HSD17B11, SPOCK2, LTB, CCL2, TMEM51, OLR1, SULF1, ATP8B4, FCN1, STK40, LIPA, CCDC50, RNASE2, ARHGAP15, GAPT, RGS18, CALU, RAI14, SLCO2B1, LILRA6, LILRB3, CLEC12A, CTSD, SERPINE2, NR1H3, HBG1, GREM1, IFITM3, RRAS, SLAMF8, IGSF6, FERMT3, ACTG2, NHERF1, FUT4, PHGDH, NCF2, PRSS23, COXFA4L2, RASGRP3, HTRA1, ANKRD33, TCIRG1, CTSH, CD163, ALOX5AP, FOS, CD83
